Gene lists read by software from the paper's tables and supplementary files (Rummagene). Names were converted to human gene symbols, whatever the organism studied; row order is not kept.

Genes (169): AAK1, ACMSD, APOE, ASXL3, ATF6, BAG3, BIN3, BMP4, BRIP1, BST1, C5orf24, CA8, CAB39L, CAMK2D, CCDC62, CCDC82, CD19, CEL, CHD9, CHL1, CHRNB1, CLCN3, CLRN3, CNKSR3, CNTN1, COL13A1, COL18A1, COL5A2, COQ7, CRHR1, CRLS1, CTC1, CTSB, CYRIB, DAAM1, DDRGK1, DGKQ, DLG2, DNAH17, DSG3, DYRK1A, ELOVL7, FAM171A1, FAM171A2, FAM47E, FAM47E-STBD1, FBRSL1, FCGR2A, FER, FGD4, FGF20, FRRS1L, FYN, GAK, GALC, GBA1, GBF1, GCH1, GPNMB, GXYLT1, HIP1R, HLA-DQB1, HLA-DRA, HLA-DRB5, HTR2A, IGSF9B, IL1R2, INPP5F, IP6K2, ISM1, ITGA8, ITPKB, KANSL1, KCNIP3, KCNIP4, KCNS3, KLHDC1, KPNA1, KRTCAP2, LCORL, LDLRAD4, LHFPL2, LMNB1, LRRK2, LSM7, MAP3K14, MAP4K4, MAPT, MBNL2, MCCC1, MDGA2, MED12L, MEX3C, MICU3, MIPOL1, MMRN1, MX2, NDUFAF2, NOD2, NSF, NUCKS1, OCA2, ODAPH, OGFOD2, PABPN1L, PAM, PBX1, PDE10A, PLEKHN1, PLPPR1, PMVK, PPFIBP1, PRDM15, PRKN, PRSS53, RAB29, RETREG3, RIMS1, RIT2, RNF141, RPS12, RPS6KL1, SATB1, SCAF11, SCARB2, SCN3A, SEMA4A, SEMA5A, SETD1A, SH3GL2, SIPA1L2, SLC2A13, SLC41A1, SLC44A4, SNCA, SP1, SPPL2B, SPTSSB, STAP1, STBD1, STK39, SV2C, SYT11, SYT17, SYT4, TAS1R2, TCIM, TMC3, TMEM163, TMEM175, TMEM229B, TOX3, TPM1, TRIM40, TRPS1, UBAP2, UBTF, UNC13B, USP25, VAMP4, VPS13C, WNT3, WWOX, ZFAT, ZNF184, ZNF277, ZNF608, ZNF98, ZP3
Column: Table8.xlsx-S_Table_8-Unnamed_13
Caption: Click here for additional data file

Genes (99): AAK1, AGAP1, APOE, ASXL3, ATF6, BAG3, BCKDK, BIN3, BRINP1, BRIP1, BST1, CA8, CAB39L, CCDC62, CCDC82, CHRNB1, CLCN3, CLRN3, CNTN1, COL13A1, COL5A2, CTC1, CYRIB, DGKQ, DLG2, DNAH17, DSG3, DYRK1A, ELOVL7, FAM171A2, FYN, GAK, GBF1, GCH1, GPNMB, GPR65, GXYLT1, HIP1R, IGSF9B, INPP5F, IP6K2, ITGA2B, ITGA8, ITIH1, ITPKB, KCNIP3, KCNIP4, KCNS3, KLHDC1, KPNA1, LCORL, LHFPL2, LRRK2, LTK, MAP4K4, MCCC1, MED12L, MIPOL1, MUC19, MX2, NDUFAF2, NOD2, NUCKS1, ODAPH, PAM, PMVK, PRDM15, PRKN, RAB29, RETREG3, RIT2, RNF141, RPS6KL1, SCN2A, SEMA5A, SETD1A, SH3GL2, SIPA1L2, SLC2A13, SLC41A1, SLC50A1, SNCA, SP1, SPTSSB, SREBF1, STAP1, SYT17, TBC1D5, TCEANC2, TMEM163, TMEM175, TMEM229B, TMPRSS9, TPM1, TRPS1, UBAP2, UBTF, UNC13B, ZP3
Column: Table8.xlsx-S_Table_8-Unnamed_17
Caption: Click here for additional data file

Genes (659): AAGAB, AASDH, ABCC1, ABCF1, ABHD17C, ABHD6, ABO, ABTB3, ACLY, ACOX2, ACSL6, ACTA2, ADAMTS7, ADCY3, ADGRA3, ADIPOR2, ADO, AFF3, AGER, AGPAT1, AGPS, AIF1, AKT2, ALDH2, ALMS1, ALS2CL, AMT, ANK2, ANKRD13A, ANKRD55, APEH, APOBR, APOM, ARFRP1, ARHGAP9, ARL17B, ASAP1, ASB14, ASCC2, ATF6B, ATG13, ATG16L1, ATP23, ATP2A1, ATP6V1G2, ATP8B1, ATP8B4, ATXN1, ATXN2L, BAG6, BAZ2B, BCAR1, BICRAL, BLTP1, BMAL2, BMERB1, BNC2, BRCC3, BRD2, BRD4, BRD7, BRIP1, BRIX1, BTBD9, BTN3A2, BTNL2, C1QTNF6, C1orf141, C2, C4A, C4B, C6orf15, CABP7, CACNA2D3, CACNB1, CAMSAP2, CAMTA1, CAPN13, CARD9, CARMIL3, CCAR1, CCDC149, CCDC171, CCDC7, CCDC92, CCDC9B, CCHCR1, CCNJL, CCR7, CCRL2, CCT3, CD226, CD300A, CDC37, CDC42BPA, CDC42EP3, CDH13, CDH3, CDH4, CDHR4, CDK4, CDSN, CENPO, CENPW, CEP85L, CFAP298, CFB, CFDP1, CHAF1A, CHRNB1, CIMAP1D, CLEC1B, CLEC2B, CLIC1, CLN3, CNTROB, COL11A2, COL23A1, COL25A1, COL5A1, COLEC10, COMMD1, COQ5, COTL1, CRHR1, CRIM1, CRIPTO, CSAD, CSNK2B, CTAG2, CTLA4, CTNND2, CTSH, CUX2, CYP21A2, CYP27B1, CYP39A1, DAAM1, DAG1, DALRD3, DCLRE1B, DDR1, DDX39B, DENND1A, DGCR6L, DGKG, DIPK1B, DNAAF9, DNAJB4, DNAJC27, DNAJC3, DNASE1L1, DOCK3, DOK5, DOK6, DPP4, DSCAML1, DUSP16, DXO, DYNLL1, EBLN1, EEF1AKMT3, EFCAB13, EFNB3, EFR3B, EFS, EHBP1, EHD4, EHMT1, EIF3F, EIF4ENIF1, ELF2, ENTR1, ERAP1, ERAP2, ERBB2, ERBB3, ERBB4, ERG, ESRRB, ETS2, EVC, EXOC6, F13B, F8, FAF1, FAM216A, FAM3A, FANCC, FARS2, FASTKD1, FBLN1, FBN2, FBXL5, FCRL1, FCRL3, FDX2, FGD4, FGGY, FHIT, FIGNL1, FKRP, FLOT1, FMNL2, FOXN3, FOXP1, FRMD4A, FRMD4B, FUNDC2, FUT2, FYN, GABBR1, GALNT17, GAS2L1, GAS7, GATC, GCAT, GCNT2, GMEB2, GNG7, GNG8, GPANK1, GPC6, GPR162, GPR35, GPSM1, GRB7, GREM2, GRIN2A, GRM4, GSDMA, GSDMB, HAT1, HDAC9, HECTD4, HFE, HHAT, HIVEP3, HLA-A, HLA-B, HLA-C, HLA-DMA, HLA-DMB, HLA-DOB, HLA-DPA1, HLA-DPB1, HLA-DQA1, HLA-DQA2, HLA-DQB1, HLA-DQB2, HLA-DRA, HLA-DRB1, HLA-DRB5, HLA-F, HLA-G, HMGXB4, HOXA5, HOXA7, HPSE2, HS3ST4, HSD17B8, HYDIN, ICAM3, ICAM5, ICOSLG, IER3, IGF2, IKZF4, IL18R1, IL18RAP, IL1R1, IL27, IL2RA, IL33R, ILRUN, INO80, INPP5E, INSR, IP6K2, ITGA5, ITIH5, ITPK1, ITPR1, ITPR3, ITPRIP, IZUMO1, JAKMIP1, JAZF1, KANSL1, KANSL3, KAT8, KATNIP, KCNAB3, KCNIP1, KCNQ5, KCNT2, KCTD2, KCTD3, KCTD6, KDM4C, KHDRBS2, KLHDC8B, KLRB1, KLRF1, KMT5B, KRI1, KRT24, KRTAP5-1, L3MBTL4, LAMA3, LARGE1, LAT, LIF, LIMD1, LIME1, LIX1, LMBRD2, LMO7, LNPEP, LONRF2, LPA, LRMDA, LRP5, LRRC2, LRRC23, LRRC43, LRRC4B, LRRK2, LST1, LY6G5B, LY6G5C, LY6G6C, MACROD2, MAGI2, MAGI3, MAMSTR, MAPK13, MAPK14, MAPKAP1, MAPT, MARCHF1, MARCHF9, MCMBP, MCTP2, MCU, MED24, METTL1, METTL9, MGAT4C, MGAT5, MICA, MICB, MIPOL1, MLIP, MOB2, MPDU1, MPIG6B, MRPL4, MSH5, MSI1, MSL1, MST1, MST1R, MTA1, MTMR3, MUC5B, MYH15, MYO18B, MYO5A, NASP, NAV3, NCOA1, NEGR1, NELFE, NEO1, NF1, NFATC2IP, NFIC, NICN1, NIPA1, NIPSNAP1, NKX2-3, NLGN1, NME6, NOP56, NOTCH4, NOVA2, NPAS3, NPIPB7, NR6A1, NRM, NSF, NTN5, NUP93, NUPR1, NUSAP1, OARD1, OBP2B, OCA2, OLFM1, OLFM2, ORMDL3, OS9, OSBPL10, P4HA2, PACRG, PALM2AKAP2, PARD3B, PBX2, PBX3, PDCD1LG2, PDE11A, PDE1B, PDE3A, PDHB, PDK1, PDLIM4, PDYN, PEAK1, PFDN6, PGAP3, PGM1, PHACTR1, PHACTR2, PHF20, PHTF1, PHTF2, PIP4K2A, PIP4K2C, PLCB1, PLXNA2, PLXNA3, PLXNA4, PLXNC1, PMPCA, POLR1H, POLR2M, POLR3E, POP5, POU2F2, POU5F1, PPARD, PPFIA1, PPP1R13B, PPP1R18, PPP1R1B, PPP1R1C, PPP6R3, PPT2, PRICKLE4, PRKAR2A, PRKCA, PRKD2, PROSER2, PRRC2A, PRRT1, PRRX2, PSD3, PSMB9, PSMD3, PSORS1C1, PSORS1C2, PTEN, PTPN11, PTPN2, PXK, QRFPR, QRICH1, RAB10, RAB3GAP2, RAB40B, RAB5B, RABEP2, RAC2, RANBP9, RAPGEFL1, RARB, RARG, RASGRP1, RASIP1, RBM17, RBM20, RBM6, RBPJ, RC3H1, RCN2, RDH11, REV3L, RFX2, RGS1, RGS7, RHOA, RIN2, RMI2, RNF10, RNF123, RNF39, RNF5, RNGTT, ROBO2, ROR1, RPP14, RPRD1B, RPS18, RPS26, RPS6KA5, RPTOR, RREB1, RTEL1, RTN4RL1, S1PR5, SACK1E, SBK1, SCAP, SDC1, SDK1, SDK2, SEC16A, SEC61A2, SETD3, SETX, SFTA2, SGF29, SH2B1, SHANK2, SHC2, SKAP2, SKIC2, SLC16A10, SLC1A3, SLC1A5, SLC22A17, SLC22A4, SLC22A5, SLC26A8, SLC37A1, SLC39A5, SLC39A7, SLC44A3, SLC67A2, SLC8A1, SLC9A4, SMAD3, SMARCE1, SNAPC4, SNTG1, SOAT2, SORBS1, SORBS2, SORCS3, SPAG16, SPNS1, SPOP, SPPL2C, SPTLC2, SRD5A3, SRPK1, STAB1, STARD3, STAT2, STEAP3, STIM2, STK24, STMN3, STRN4, SULT1A1, SULT1A2, SULT1C2, SUOX, SUPT3H, SURF1, SYS1, TACC1, TAGAP, TAP1, TAP2, TBCD, TCF12, TCF19, TH, THOC5, THSD4, THSD7B, TIAM1, TM6SF1, TM9SF2, TMC7, TMED1, TMEM117, TMEM132D, TMEM170A, TMEM80, TMLHE, TNFSF15, TNNI2, TNPO1, TRAK1, TRERF1, TRIM10, TRIM15, TRIM26, TRIM31, TRIM40, TRIO, TRIOBP, TSBP1, TSFM, TSGA10, TSPAN2, TTC9, TTN, TUBB6, TUFM, TXNRD3, TYK2, UBA7, UNC13A, UNC13C, UNC5C, UPB1, UQCR10, USP20, USP25, USP40, USP43, USP49, VARS2, VBP1, VCL, VPS37C, VPS52, VPS53, VTI1A, VWA7, WARS2, WDR33, WDR6, WDR7, WDR70, WHR1, WNT3, XKR6, XRRA1, ZBTB12, ZBTB4, ZDHHC3, ZEB1, ZFAND3, ZFP57, ZGLP1, ZMAT5, ZNF25, ZNF365, ZNF423, ZNF438, ZNF589, ZNF644, ZPBP2, ZSCAN31
Column: Table12.xlsx-S_Table_12-Unnamed_3
Caption: Click here for additional data file

Genes (1031): AAK1, ABCB9, ABCC8, ABHD12, ABHD6, ABR, ACSL6, ACTN1, ADAM17, ADAMTS6, ADAMTSL3, ADCY5, ADCY6, ADD1, ADIPOR2, ADK, ADORA1, AFAP1L2, AFF3, AGAP1, AGER, AGPAT1, AK8, AK9, AKAP10, AKAP13, ALAS1, ALPL, AMPD3, AMT, ANGEL1, ANGPT4, ANK2, ANK3, ANKIB1, ANKS1A, ANO10, ANO5, ANO6, AOPEP, AP3B1, APBB2, APELA, APLF, APOC1, AREL1, ARFGAP1, ARHGAP27, ARHGEF33, ARID2, ARIH2, ARK2N, ARL17A, ARL17B, ARL6IP4, ARMC9, ARNT2, ART3, ASAP1, ASB16, ASB5, ASCC3, ASMTL, ASTN2, ASXL2, ATF6, ATF6B, ATG14, ATG16L1, ATG7, ATP10A, ATP10B, ATP11A, ATP1B3, ATP2A1, ATP5MC2, ATRIP, ATXN2L, AVEN, B3GALNT1, B3GNT5, BACH2, BAG6, BAIAP2L1, BARD1, BBS9, BCAR1, BCKDK, BDNF, BECN1, BIN3, BLK, BRCA1, BRINP1, BRWD1, BST1, BTBD1, BTC, BTN2A2, BTN3A1, BTN3A2, BTNL2, BUD13, C10orf143, C10orf90, C17orf75, C2, C2orf76, C3orf62, C4A, C4B, C5orf63, C8orf58, CAB39L, CACNA1B, CADPS2, CAMKMT, CAMLG, CAPN8, CAPZB, CAV2, CAVIN1, CCAR2, CCDC13, CCDC158, CCDC192, CCDC39, CCDC62, CCDC71, CCDC9, CCNG2, CCNT2, CCSER1, CCSER2, CD247, CD36, CD38, CD59, CDADC1, CDC25A, CDC40, CDH4, CDHR4, CDKAL1, CDRT4, CDS1, CELF2, CELSR1, CELSR3, CENPC, CEP89, CFAP119, CFAP58, CFB, CHD7, CHD9, CHRM3, CHRNB1, CHST9, CHSY3, CILK1, CINP, CIZ1, CKAP5, CLASP2, CLCN3, CLDN23, CLIP1, CLIP3, CLRN1, CLSTN2, CLVS1, CMPK1, CMYA5, CNOT6L, CNTNAP1, CNTNAP2, COASY, COL23A1, COL24A1, COL4A6, COL5A2, COL6A3, COQ8A, COQ8B, COXFA4L3, CPA1, CPLX1, CPNE4, CPNE8, CPT1A, CPVL, CR1, CRACD, CREB3L2, CRHR1, CRISP3, CRLS1, CROCC, CSGALNACT1, CSMD2, CSPG4, CSTA, CTC1, CTDSP1, CTDSPL2, CTSB, CWH43, CXCL11, CYLD, CYP21A2, CYP39A1, CYREN, DACH1, DALRD3, DAPK2, DAPP1, DCAF16, DCAF5, DCAF8, DCAKD, DCDC2, DCUN1D2, DDAH1, DDAH2, DDB2, DDRGK1, DDX39B, DEFB134, DENND1A, DENND3, DEPDC1B, DERA, DGKQ, DGLUCY, DIAPH3, DLC1, DLG2, DLST, DMBT1, DMXL1, DNAAF4, DNAH12, DNAH17, DNAI1, DNAJA2, DNAJA4, DNAJC27, DNASE1L2, DNM3, DOCK2, DOP1A, DOP1B, DPF3, DPP10, DPP4, DRC3, DRC9, DRG2, DSE, DSG3, DTNB, DTX2, DTX3L, DVL2, DXO, DYNC1LI1, DYRK1A, EBPL, EDEM3, EFCAB13, EFCAB6, EHMT2, EIF1, EIF4E2, EIF4E3, ELMOD3, ELOVL7, ENDOD1, ENTPD6, EPB41L3, EPRS1, ERBB2, ERBB4, ERCC8, ERG, ERI1, ERMP1, ERP27, ESPL1, ETNPPL, EXOC6, EXOC6B, EYA2, EYA4, FAHD2A, FAM107B, FAM120A, FAM120C, FAM167A, FAM171A2, FAM174B, FAM177A1, FAM184B, FAM222B, FAM47E, FAM81A, FANK1, FAR1, FASN, FAT4, FBLN1, FBN2, FBRSL1, FBXL17, FCGR2C, FDFT1, FER, FERMT1, FGD5, FGD6, FGF11, FGF12, FGGY, FHIT, FKBP15, FKBP5, FLACC1, FLI1, FLOT1, FMNL1, FNDC11, FNDC3B, FRMD4A, GABBR1, GAK, GALC, GALNS, GALNT13, GALNT6, GANC, GATA6, GBF1, GCH1, GCNT2, GFPT1, GH1, GIN1, GLI3, GLRA1, GLRX2, GMDS, GMPPB, GNG7, GNL3, GNPDA2, GNPTG, GOLM2, GORASP2, GOSR2, GPC5, GPNMB, GPR65, GPX1, GRID1, GRIK2, GRIK3, GRIN2B, GRM7, GRN, GTPBP2, GULP1, H2BC12, H3C12, HACD2, HAUS4, HBG2, HCAR1, HCAR3, HDAC9, HDGF, HELZ, HEXIM2, HFE, HHAT, HIP1R, HK3, HLA-A, HLA-B, HLA-C, HLA-DOB, HLA-DQA1, HLA-DQA2, HLA-DQB1, HLA-DQB2, HLA-DRA, HLA-DRB1, HLA-DRB5, HLA-F, HLA-G, HMCN1, HMGN4, HMOX2, HNF4G, HPF1, HPS6, HRH1, HSD17B1, HSD3B7, HSPA1L, HTR1E, HTR7, HUNK, IBA57, IDNK, IDUA, IFNAR2, IFT25, IGFBP2, IGSF9B, IHO1, IL1R2, IL22RA1, IL27, IL33R, ILDR1, INPP1, INSYN2B, INTS12, IP6K2, IQCJ-SCHIP1, IQGAP3, IRAG1, ITFG1, ITGA2, ITGA2B, ITGA8, ITGAM, ITGAX, ITPA, ITPK1, ITPR1, ITSN1, JARID2, JAZF1, JDP2, JMJD7, KANK1, KANSL1, KAT8, KCNB2, KCNE4, KCNIP1, KCNIP3, KCNJ3, KCNMA1, KCNMB3, KCTD18, KIF13A, KIF16B, KIF24, KIFAP3, KLF12, KLHDC8B, KLHL1, KLHL23, KLHL32, KLHL7, KPNA1, KRT23, KYAT1, LAMA2, LAMP3, LAT, LCA5L, LCLAT1, LCORL, LDLRAD1, LGALS3, LHFPL2, LHFPL3, LIMK2, LINGO2, LIPC, LMTK2, LMTK3, LNX2, LRFN2, LRRC37A, LRRC37A2, LRRC37A3, LRRC37B, LRRC7, LRRFIP1, LRRK2, LRRN2, LRRTM1, LSM7, LTBP1, LTK, LY6G5B, LY6G5C, LYVE1, LZTS3, MAD1L1, MAK, MAL, MALSU1, MAP2K4, MAP2K5, MAP4, MAP4K4, MAPK14, MAPK8, MAPT, MARK3, MBP, MCCC1, MCF2, MCF2L2, MCM6, ME3, MECOM, MED13, MED13L, MED19, MED23, MED9, METTL8, MEX3C, MFHAS1, MFSD8, MGAT4A, MGST1, MIA2, MICB, MINAR1, MIPEP, MIPOL1, MIX23, MKRN3, MLX, MMRN1, MPIG6B, MPP7, MRI1, MROH2A, MRPL21, MRPL55, MSH3, MSRA, MTMR10, MTMR9, MTPN, MTUS2, MYLK, MYLK3, MYO15A, MYO18B, MYO1F, MYO5B, MYO9B, MYOCD, NAAA, NABP2, NAGLU, NAP1L5, NBEAL1, NCAPG, NCKIPSD, NCOA3, NDUFA10, NDUFAF1, NDUFAF3, NDUFB9, NEB, NECAB1, NEIL2, NF1, NFASC, NFATC2IP, NFIA, NFU1, NGEF, NHERF4, NICN1, NINL, NLE1, NMD3, NME6, NMNAT2, NMT1, NOD2, NOL10, NOL4L, NOTCH1, NOTCH4, NPFFR1, NPIPB7, NPR3, NR3C2, NRG1, NRP1, NSF, NT5C3B, NTRK3, NUCB2, NUCKS1, NUDT18, NUMA1, NUP42, NUP54, NUP98, NUPR1, NUSAP1, OBSCN, ODAD2, OGFOD2, OPCML, OPRD1, OR2B8, OSBPL11, OSBPL5, OSGIN2, OTOGL, OXCT1, OXGR1, OXR1, P2RX5, P2RY12, P4HTM, PACSIN2, PAM, PARP15, PARP9, PARPBP, PBX2, PCDH19, PCGF3, PCLO, PCNX2, PCNX3, PDE1A, PDE3B, PDE4A, PDE4B, PDK1, PDLIM2, PDLIM5, PDPN, PDS5A, PDSS2, PDZRN4, PGM5, PGS1, PHACTR1, PHF20L1, PHKA2, PHKG1, PHKG2, PHYHIPL, PIK3R5, PIN4, PIP4K2A, PITPNC1, PITPNM2, PKIA, PLAT, PLCB1, PLCB4, PLCD3, PLEKHH3, PLEKHM1, PLIN5, PM20D1, PNPLA2, PNPLA7, POLDIP2, POLE, POMZP3, POU5F1, PPAT, PPIP5K2, PPP2R1A, PPP2R2B, PPP2R3C, PPP2R5C, PPTC7, PRAG1, PRCD, PRDM15, PRKAR2A, PRKCA, PRKCB, PRKD2, PROM2, PRORP, PRR15L, PRR5L, PRRG4, PRRT1, PRSS16, PRSS3, PRSS36, PRSS53, PRSS8, PSEN2, PSMC3IP, PSMD11, PSTK, PTGDS, PTPN23, PTPRN2, PUM2, PXMP2, PYDC1, PYGB, QRICH1, QSER1, R3HDM2, RAB1A, RAB29, RAB7B, RABEP2, RAD51B, RAI14, RALGAPA1, RALGPS2, RAMP1, RAP1B, RAP1GAP, RAP2A, RAPGEF6, RBFOX1, RBMS3, RBPJ, RCAN3, RCN1, RCN2, RECQL, RETREG3, RGS19, RGS3, RGS6, RGS7, RGS9, RHBDL3, RHOA, RIMKLA, RIN2, RNF141, RNF220, RNF39, RNGTT, RORB, RPA2, RPAP1, RPP21, RPS6KA5, RPS6KL1, RRAS2, RTF1, RUNDC3B, RUNX1, SAFB2, SAMD4A, SAMD4B, SAR1B, SBK1, SCAF11, SCAMP2, SCAP, SCARB2, SCGB2B2, SCML4, SDC2, SDCCAG8, SDK1, SELENBP1, SEMA3D, SEMA3F, SEMA5A, SEMA6D, SETD1A, SETD3, SFXN2, SFXN5, SGCD, SGF29, SGMS1, SGMS2, SGSM1, SH2B1, SH3GL2, SH3RF1, SHOC1, SHROOM3, SIRT3, SIRT7, SKIC2, SLC12A8, SLC13A3, SLC16A1, SLC16A12, SLC16A4, SLC1A1, SLC25A21, SLC26A1, SLC26A6, SLC2A12, SLC2A13, SLC2A9, SLC30A5, SLC35B1, SLC35D4, SLC35G5, SLC35G6, SLC38A4, SLC41A1, SLC41A3, SLC44A4, SLC45A3, SLC5A11, SLC9A5, SLCO4C1, SMAP1, SMIM14, SMURF1, SMURF2, SMYD4, SNAP25, SNCA, SNRPA, SNX14, SNX19, SORD, SOX5, SPAG1, SPATA18, SPATS2, SPDYE16, SPECC1, SPESP1, SPHKAP, SPINDOC, SPNS1, SPON1, SPPL2B, SPPL2C, SPSB2, SPSB3, SPTBN5, SPTLC2, SPTSSB, SREBF1, SRPK2, SRSF11, SSC4D, ST3GAL1, ST6GALNAC3, STAC, STAP1, STARD5, STARD9, STBD1, STIM1, STK32B, STK39, STRN3, STS, STX1B, STX4, STXBP3, SULT1A1, SULT1A2, SUMF1, SUSD4, SVIL, SYN2, SYNDIG1, SYNE3, SYNJ1, SYT17, TAB2, TAFA1, TAP2, TAS1R1, TBC1D5, TBCD, TCEANC2, TCF4, TCIM, TCP11L2, TCTA, TDRD3, TEAD1, TENM4, TENT5A, TGM2, THADA, THRB, TICRR, TLK1, TMCC2, TMEM102, TMEM107, TMEM163, TMEM175, TMEM229B, TMEM268, TMEM37, TMEM44, TMEM59, TMEM63B, TMPRSS6, TMPRSS9, TMTC2, TNC, TNFSF12, TNFSF13, TNS3, TOGARAM1, TOM1L2, TP53BP1, TPRG1, TRABD2B, TRANK1, TRAPPC11, TRAPPC2L, TRERF1, TRIM26, TRIM27, TRIM31, TRIM40, TRMT9B, TRPC5, TRPM1, TSBP1, TSGA10, TTC3, TTC6, TTC7A, TTLL11, TTN, TUBG1, TUBG2, TUBGCP3, TUFM, TVP23B, TXNDC15, UBA6, UBAC1, UBAP1, UBE2R2, UBE3C, UGT1A6, UHMK1, ULK2, UNC13B, UNC5D, UPK3B, USP3, USP37, USP54, UTP20, VAMP2, VAMP4, VAMP7, VAPB, VARS2, VGLL4, VKORC1, VMP1, VPS33B, VPS35L, VPS37B, VWA3B, WDFY4, WDHD1, WDPCP, WDR5B, WDR6, WDR7, WDR70, WHR1, WNT2, WNT3, WNT3A, XKR4, XPR1, XRCC4, YLPM1, ZBED11, ZBTB12, ZBTB4, ZCWPW2, ZEB1, ZFAND3, ZFP57, ZFP90, ZFYVE1, ZIM2, ZKSCAN3, ZKSCAN4, ZKSCAN8, ZMYND11, ZNF106, ZNF165, ZNF177, ZNF254, ZNF365, ZNF391, ZNF407, ZNF469, ZNF514, ZNF521, ZNF589, ZNF605, ZNF646, ZNF649, ZNF668, ZNF768, ZNF789, ZNF827, ZNRF3, ZP3, ZSCAN23, ZSCAN26, ZSCAN31, ZSCAN9, ZYG11B
Column: Table2.xlsx-S_Table_2-Unnamed_2
Caption: Click here for additional data file

Paper: PMC8762216
